Paper: PMC12283894
Gene lists read by software from the paper's tables and supplementary files (Rummagene). Names were converted to human gene symbols, whatever the organism studied; row order is not kept.

Column: 284_2025_4391_MOESM5_ESM.xlsx-Sheet1-Gene
Genes (14): GLP1R, PCK2, G6PC1, SLC2A4, FFAR3, HMGCR, FFAR2, SLC2A2, SCD, FAS, GAPDH, AKT1, FOXO1, GCK
